Paper: PMC11340180
Source: Rummagene, which extracts columns of genes from supplementary tables. Genes are given as human symbols even where the study used another organism, and not in the table's order.

Column: 13148_2024_1730_MOESM2_ESM.xlsx-Immune_Cell_typeProbes-Gene_Symbol
Genes (231): SH3RF1, CCDC32, EYS, UHRF1, PRIM1, CRTC3, YAP1, IFI16, ZNF774, HPSE2, RFX4, HMBOX1, FAM193A, POLR3E, EPB41L4B, LIPC, EEFSEC, FKBP6, ZNF814, HIPK2, TRIM36, ACSL6, KRT8, CNBD2, C13orf42, SGSM3, FAM91A1, ZNF641, ARHGAP39, SLC35D1, TRIM6-TRIM34, CREBL2, SMOX, ERICH1, AACS, CSE1L, HNRNPUL1, PSMB7, ABCC1, NDUFV3, CERS3, GAS6, CREBRF, BRIP1, ATXN7L1, DEFB134, DLGAP2, NSRP1, NFYC, EFCAB8, ELMO1, TNKS, CACNA1A, COLQ, CTNNA1, EIPR1, REDIC1, SCARB1, PSEN2, STX10, SYNJ2, RPTOR, ADTRP, TESMIN, ATP2C2, PKP3, PHF20, PRKN, RAB3A, RHOQ, JAML, POLR3B, TSNARE1, INPP4B, ACOX3, SPON1, MS4A18, NOL4L, RFTN1, SLC25A25, ADGRF5, CHRND, SMOC2, ILRUN, HMGXB3, CRISPLD2, CRTC1, KPNA7, PLGLB1, MAEA, ZP1, PTDSS2, MTHFD2L, CYP46A1, KCNB1, FUT5, SCAMP4, ACE2, GPN2, HTR3B, RHOH, ASIC2, FMNL2, FOXRED1, STOX2, SIRAL1, SLC7A7, DLG1, TMEM132B, SDCCAG8, ROCK1, KATNAL1, GATA4, CFAP61, TNNT1, PDE4C, CFAP65, CLN6, ARL15, CARD8, SLC4A10, DSCAM, FYB1, OR14L1, GALR1, AP5S1, CRKL, HDAC9, SPG7, LPIN2, NCBP3, CRADD, NPL, PKD1, TRIM72, TNRC6B, FNDC1, CAMTA1, GALNT9, TBC1D22A, MGAT3, FGF22, INTS9, UFD1, DLG2, ITPR3, ATG4B, TMEM238, ATP2B4, CLTRN, C20orf96, NR6A1, MTREX, SIRT3, ATP6V0D1, MAVS, KDM2A, TRIM44, CASR, EIF5B, FANCB, SV2C, GRID1, EIF4G3, MAD1L1, RBM17, SGCD, PRKCA, MPPE1, FUT8, EBF1, GSPT1, PARD3B, MAN1C1, WDFY4, CMIP, POLR3D, CLPTM1L, UBE2Z, TMEM132D, RABEP1, CCDC146, DLEC1, RPL18A, TAF1B, PRDM11, ANKRD28, KCNJ4, MAP3K13, FAM181B, MORN1, FOXP1, TRIM33, E4F1, WDR86, UACA, HDAC4, ADSS1, ADAR, MRPL11, PCDH15, TAB1, NKAIN1, SVOPL, TRANK1, ABHD17C, ADGRE3, RIGI, JPT1, DOCK8, SLC24A4, CDH4, PCMT1, CAMKMT, PRKAR1B, CA5B, INPP5B, ARFGEF3, PITPNB, SUMO2, WDR4, GALNS, WIPF2, DCHS1, RFX1, RBFOX3, DARS2, TRIM38, PPM1H, XKR8, CEMIP

Column: 13148_2024_1730_MOESM2_ESM.xlsx-AgeProbes-Gene_Symbol
Genes (1303): NPHS1, TRIM31, TRABD2B, FRMD4A, NRXN3, SPATA33, R3HDM2, TTLL5, EPS15L1, STX1A, ARID1A, JADE3, SKI, HADHA, RASGRF1, USP28, FHL2, COQ8B, PTPN14, RSPRY1, KIFAP3, COL21A1, IFIH1, SGSM3, MKX, BAG5, BLVRA, TIAM2, SLC7A5, CMIP, CCDC15, EIF3H, ACSS3, SLC6A17, ARID4B, ATRNL1, PKD1, NHLRC1, ZNF765, HACL2, ACTN4, MAP3K19, SPI1, USP6NL, BTBD10, MMP8, LRRC4C, RACGAP1, PDCD6IP, SEC61A2, SCAND3, ATP1A4, ZNF148, ZNF639, ACOT7, RORB, TMIGD2, IGDCC3, SH3GL3, WDFY1, DPF2, ADPRHL1, APH1A, SLC22A3, LSP1, NEXMIF, TDRD9, KANTR, BLM, OTUD7A, CYP21A2, DUS2, PLXNB1, HYAL1, EEIG2, ABTB2, PI16, C16orf90, SMOC2, SIK2, CYFIP1, SLC34A2, PTER, LGR6, ZNF528, ZNF846, C1orf198, RNF223, UTRN, KRTAP4-2, ACOT13, SLC22A14, CALCB, CREB3L3, MAPT, FAM193A, VTI1A, RAD23A, RCOR1, KIF15, APOF, RBPJ, RAB11A, SIRAL1, CDC42BPA, TNXB, OPHN1, UTP4, ZNF843, ZNF566, GABBR1, LRPAP1, HIF3A, ZNF84, UBASH3B, RAC2, AIM2, SUPT3H, RBFOX2, FAM131C, LCP2, TUBB2B, ITPK1, LRGUK, XDH, RUNX1T1, TNIK, PMP22, NUP98, KAT2B, SLC26A11, SP100, LPA, COL23A1, ASPH, INTS1, DCTN4, ADAMTS4, PICK1, VOPP1, COL18A1, LTF, DAPP1, MACROD1, ATP6V1E1, FCHSD2, ARHGAP44, DYNC1LI2, UFD1, SLC9A3, ZNF512, GALNT14, IQSEC1, ELF2, EMP1, GALNT9, ADCY1, FGF13, TRPM7, WASF2, ARHGEF7, STK35, TERT, OTOA, PDE1C, PKIG, ALLC, SLFN12L, GRB10, NCK2, KRT35, OPCML, ADAM12, OSBPL10, IRAG1, PPRC1, SND1, SLC38A6, TCEANC, GTPBP1, B3GAT3, SQSTM1, ASRGL1, FAM20B, GLOD5, ZNF407, ARPP19, SIL1, SHANK2, ZSCAN18, CHRNE, ILDR2, ZBTB40, KAZN, ADAMTSL3, CYSTM1, MCOLN2, APOB, PLXNA4, FGD2, MPPED2, MMS22L, RAPGEF1, C1orf159, ENOX1, TTC7B, ANAPC1, PLXNA2, ANKRD36, ITPR3, RBM42, GNB1, USP30, CDKL4, RHOH, ZC3H7A, PPFIA2, ADAM22, GRB2, NUFIP1, AATF, CLEC16A, JARID2, TMEM39B, CNOT1, BZW1, OSTM1, FAM156A, PIP4K2A, ZNF19, UNC79, ACTB, ROCK1, DAB1, COL26A1, PSORS1C1, MARCHF1, NANOS3, CTCF, C14orf93, MGRN1, IFT80, PUS10, NAT10, SYNC, R3HDM4, SLC43A2, SLC24A4, IFT54, ADCK1, DCDC2C, DHTKD1, HES2, EDN1, NAV1, RRBP1, PIK3R4, STK25, ZNF75A, EYS, CDIP1, PIGX, GML, VPS13D, TMEM272, OR2AG1, MAPK6, ONECUT3, PSMD11, TRPC5, GPKOW, PTPN12, SBK1, PPP6R3, ZKSCAN5, ADAM17, CEP41, XYLB, CHKA, TSPAN16, LANCL2, ARHGEF3, SYNPR, PTPRF, VGLL4, FNBP1, NMNAT2, UQCRC1, PALS2, GRAMD1B, CNIH3, SLC39A11, PRKCZ, RNF17, SLC35F1, TENM4, ME3, NPEPPS, CSNK1G1, SPOCK1, PGPEP1, WBP1L, NDUFA11, VAV2, DCAF1, TBC1D9, IHO1, LEKR1, STK31, AP2A2, ATF3, CLYBL, C1S, ITSN1, MEIOSIN, AGO3, SEM1, NGDN, TUBB, PRKG2, SMPD3, CDH12, RGS7BP, SLC39A4, HIVEP3, ERCC1, PLEKHA8, EFHC2, PARP1, ATP2B3, ITPKB, CATSPERB, THAP8, SYAP1, HARS1, FNDC3B, BCAS4, PHF12, GALNS, PCNX3, RXFP3, CDC42SE2, KLC1, ANXA6, WWP1, DGKZ, NRG3, IFT81, SLCO4A1, MAEA, CEP350, BTN2A2, KIF3B, TNIP1, SEPTIN10, TBC1D14, PSTPIP2, CD209, SLC2A5, RAD51B, TSC22D2, SPSB4, AMER1, ATP6V0A1, SMG6, FHIT, MAPKBP1, SARS2, XYLT1, TRIM2, PLEKHM2, NF2, AIG1, ATG16L1, ANXA7, PRDM16, SMAP2, PROM1, BTBD2, AARS2, SLC25A48, GTPBP8, TESC, SPATS2, CACNA2D2, WDR82, CCSER1, ZNF3, ABCC6, TEX264, ZP1, RAB11FIP5, CATSPER1, ADISSP, ZNF609, SELP, TWIST2, ST8SIA2, SLC30A3, CDC16, TENM2, UBR2, NPW, DNAJC6, XCR1, RGS17, JUP, ALG9, BRDT, TRAIP, SIK3, CADPS, GPAT4, PCMT1, SRPK2, RELA, PTPRT, PABIR3, MICALL1, SOSTDC1, TEAD3, RERE, RGS12, NAV2, MLH1, PPARG, CSMD2, AP5M1, ACACA, MRPL23, TLK2, PLVAP, ARAP2, RIPOR2, OGDH, TNR, ALOX15, AMDHD2, KIF26B, IGF2BP2, LIMCH1, PRKAR1B, SHISA7, DSCAM, ARHGEF18, GPT2, XPO7, GNPNAT1, LARP4, MGAT4A, AASDH, MYO10, ZFAT, AFF3, GRID1, F5, CDH15, UNC5C, CTNNBIP1, LPIN1, CHLSN, ARMC12, PDCD1LG2, TSC2, PACRG, CDH22, KCNJ6, ITPR2, TCERG1L, C16orf95, KCTD19, EFCAB3, EGFL6, TRRAP, VDAC3, AGAP3, HLA-DOB, ABCF1, FSHR, CACNA1A, VEGFD, CASR, CTNNA1, BCKDK, EPHX2, TAF15, EHBP1, DRAXIN, TRPM3, ARIH1, GLDC, ZKSCAN1, RALY, OR3A2, NCAN, IQCE, NES, CFAP251, NOL9, NCK1, CLEC17A, PRUNE1, KEAP1, MORC1, JPH3, SIDT2, ANKRD28, DGKI, SVOP, LRRC28, MAGI3, NOTCH2, MPPED1, CD86, MAPK8, ZNF185, BCL2L13, NHERF4, KIF13A, SNAPC2, ZNF771, HDAC2, PELP1, PRKCA, SS18L1, NBDY, RPL7L1, DUSP1, EIF2S3, TRHR, ATXN7L1, MYO1A, ADAMTSL2, PFKM, AFAP1L1, USP43, PPFIA4, DNAH2, LEPR, CNR2, CALN1, BOC, ZSCAN1, CHFR, ERN2, LRRC23, DKK2, MPZL3, STRBP, ELSPBP1, CD274, ABCC9, ELF5, TRERF1, TCF20, SLC12A8, TAOK2, NAV3, CABIN1, ANO8, TRPC3, MYPOP, G6PC1, ACTR8, SLC39A9, NDOR1, TF, RPL26, PODNL1, NOL10, SNX8, SULT4A1, IMPA2, LCLAT1, HOXB7, ANO4, DENND5B, MROH8, TWF2, TEAD1, FTO, DLGAP2, KDM5A, SLC29A1, RAI1, STX2, CDK12, ASH1L, IQCJ-SCHIP1, SNX24, DNAAF1, ZNF318, ADAMTS17, DLEC1, ZBTB48, KCNB2, SPAG16, ABTB3, DDX46, AAGAB, CYP4Z1, PLAAT1, CACNA1H, HEATR1, ZMAT4, CRTC3, RSRC1, DIS3L2, STUM, MYO16, CSNK2A2, NSG1, TMEM50A, MDN1, AMPD3, PSMG3, TMEM132B, SETDB1, BTG2, ANKFN1, ADGRL1, PCOLCE2, SYF2, SORD, NF1, ENTHD1, AGBL4, VCL, PRCC, DOCK5, TRPM4, C3orf52, THADA, CLSTN1, LIN7C, GNA11, SDCCAG8, CNNM4, CA5A, DCLK1, ZNF778, WRAP73, SH3PXD2A, CELSR1, INTS3, DDX6, CATSPERT, ZDHHC18, PHLDB1, HSPA12B, DOK7, ACADVL, MAPK8IP3, PACS2, KLHL29, RNF144A, PPP1CC, SHISAL1, CYB5B, GLP2R, TNFRSF1B, FCGR2C, GCNT2, ANK3, PDE3B, ZNF560, ZNF385C, KMT5B, NHEJ1, KDM2A, RAPGEFL1, PDSS2, CAMTA1, EIF4G3, MICAL2, ANGPT4, SPG11, FKBP5, LMNA, CACNA1C, MFAP3, FREM3, GRIP1, GASK1B, FYN, TBC1D24, MARCHF8, TPRX1, WASF3, LDB2, LPCAT2, UNKL, EBF4, TARBP1, RBM41, CFAP54, PPP2R5C, MPRIP, VSX2, ISM2, NEK1, TSPAN4, FCGRT, ULK2, OVOL2, CDKN3, GPR19, ATG9A, SKAP1, CSGALNACT1, SIGLEC6, TBC1D22A, DCHS2, KRTDAP, CARD11, PPCDC, CD300A, TNRC6C, VARS2, PLGLB1, ZNF589, PRPSAP2, EFR3B, DIPK1A, UBE3C, SWT1, VPS52, NVL, ETV6, CMKLR1, CCNY, CPED1, SUMO3, PTPRZ1, LIMD1, NAE1, FAM91A1, PCNT, QTRT2, TMED8, TOX2, FDXR, RFX8, GCH1, FIP1L1, AHI1, DGKH, CIITA, NUDT14, NFASC, OSBP2, STYXL1, CYP3A4, LIMA1, CISH, TTC28, TNFRSF10A, SAE1, WFS1, NACC1, BFSP1, BMPR1B, CLPTM1L, ADCY8, MCF2L2, ZFPM1, SYT2, ANKMY2, NKAIN3, ALMS1, EFCAB6, DENND2B, CDK19, RIN1, CCL27, CDC37, RBM19, ATP8A2, NPTX1, RIOK1, SORCS2, C1orf21, MRTFB, GRK2, PGAP6, DST, CEP112, CCDC200, GNA14, CBLB, PDE6A, DAP3, DIDO1, CAPZB, CES4A, NOPCHAP1, DENND1A, ZMAT3, TGIF1, DYRK3, BRD2, TMEM33, PASD1, RBMS2, RBFOX1, NFIC, BRSK2, STXBP5L, RNASET2, NHSL3, SCFD2, ZNF565, IQCN, KLHL12, NSF, THSD4, P2RX1, KRT23, ASIC2, USP7, NEGR1, PDE4C, ADIPOR2, CDHR2, PDPK1, RAB7A, SYNE3, TMEM201, ACIN1, OBSCN, KCNH6, CCDC13, GRAMD4, CUL9, SLC4A1AP, CHGA, NOC3L, BAZ1B, ZNF274, RREB1, PRR22, CGNL1, FNDC1, CDKL5, MARK3, KLF3, CRAMP1, MICA, ILF3, PTK7, EYA4, EDC4, MS4A8, SBNO2, ZFP1, PDE1A, FAM227A, ZNF14, ZCCHC14, ANKRD44, NCS1, EIF5B, ASIP, RABGAP1L, SCGB2B2, GLYATL1, CLMB, TXNRD1, BLTP1, PAN2, NBEAL1, RUNX1, CUL4A, RPS6KA2, PGM2, RBFOX3, RBM6, NRXN2, NDUFA10, TRIO, PRPSAP1, IRF4, TSLIG1, TPM1, HNRNPA2B1, KANSL1, NAP1L4, KIF22, TULP4, CAPN1, POLR3F, C12orf42, SLC25A22, DLC1, CFAP74, TALDO1, DNAJB6, PHF20, SLC4A8, GBF1, GTPBP10, FRMD6, IGF2R, SAXO4, NRG2, VAC14, CD37, MYH14, PHF14, DCAF7, DOCK4, PDHX, NCOR2, SLC35F4, PUM3, SNX29, KNL1, SCN11A, SEMA6B, AP5B1, XPO6, ARHGEF4, KLHL18, AEBP2, IGSF11, FADS3, ARHGAP45, SP4, SERPINI1, PECAM1, ZNF385D, MAOA, COL6A2, ADCY7, SLC19A3, RHOA, ERG, SRPK1, CYTH1, ENTREP2, COMMD1, CRTAP, B4GALNT1, HDAC9, FRMD7, CACNG2, CAT, DERA, BSN, PPP2CA, ST3GAL3, ARL17A, DDX31, SERINC5, CRADD, FSTL4, ITSN2, FGFR2, MAU2, HHAT, XXYLT1, FBLN5, GABRA2, ASB8, ZDHHC13, COL14A1, C6orf136, FHOD1, ERC2, ITGB3, EPHB4, ANTXR1, NFIA, TUBGCP3, ZFHX3, PEX14, CAMK2D, GGCX, YWHAE, MFNG, ALKBH3, CTAGE4, TAF1, ATPAF1, MTTP, KBTBD11, SMYD3, DENND11, CAMSAP2, PLPPR1, FIG4, CD3E, ACKR2, TRMT1, SETD5, PAQR5, CD200, SYNPO2, FAM20C, SMURF1, AFF2, MYL5, ADAMTS5, STX1B, KLHL3, ZBTB11, FRMD5, TPPP, NINL, DISP3, FBXO42, LMOD1, SPATA13, ATP11A, HYCC1, USP9X, KCNG4, TBC1D5, KCNQ1, CHRNB4, SAP130, CD8A, PLEKHG1, FYRD1, E2F2, R3HCC1L, LASP1, RP1, TYR, SCAPER, GRK4, STT3A, CACNB2, GSE1, ECH1, ZSWIM5, CTDSPL, GABRB1, PANK4, RTN3, PALD1, FOXK1, C19orf18, MROH2A, GRB14, KDM4B, BIK, EML6, MAMLD1, WDR7, RBM17, MAPKAPK3, MAD1L1, RNF103-CHMP3, ARSJ, TLR7, CAPN15, SORBS1, CMTR1, SAMD5, NRIP3, GNAO1, PACS1, TSNARE1, LDLRAD4, SLC25A17, SEC14L5, CDH9, SAMD8, SLC27A3, ARHGAP31, SLC25A18, MUL1, ARHGAP23, DSN1, CARD14, SPATA7, CHD2, MYO9A, CDH4, GNB5, PPP2R2B, EPB41L4A, SPG7, TMCO4, USP49, SOX6, RNF157, BCO1, SIMC1, CEP85, NPR3, CAMK2G, AMPH, CUEDC1, SMCP, SMARCC1, ERRFI1, TNRC6B, PDE4D, ATP2B2, UBE2H, NOC2L, MYO1D, TBC1D16, TERF2, JAK1, HYDIN, PPP1R10, CAPN8, UGGT1, GLCCI1, NNMT, ACTN1, ANAPC5, ABLIM2, GAS7, KSR2, KIAA0513, PPARGC1A, VRK3, PNLIPRP2, PITPNM3, CPT1A, DARS2, TSR3, RXRA, HTR3B, C10orf90, MARK4, UNC5A, DGKD, GPR158, PRDM11, POLR2A, MYO5B, ITGAE, TRMT11, SFXN1, PTPRJ, MICU1, USP54, PIK3C2B, CADPS2, GSDMA, ATXN1, ZNF667, CDK6, RELN, ATAD5, CDH1, SNTB1, DNAH9, MYOM2, TCF12, FANCA, DTNB, EEFSEC, FMN1, CTNND1, FOXP1, JAM3, SH2D3A, RHEB, RAB6A, IFT140, PAFAH1B1, INSL5, AHNAK2, SDC1, TOM1L1, CELA2B, ARHGAP39, RIMKLB, ANK1, IQGAP3, RUNX2, ARVCF, GPR161, SPTLC2, CHIT1, RIMS1, CLOCK, TBC1D30, ABLIM1, ZNF384, MRPS18B, PCSK6, PLCB1, GALNT10, STARD9, AGPAT3, RSL1D1, P4HA2, ZNF263, BRINP3, KIDINS220, CPAMD8, DNMT1, LIAS, LPAR2, SDK2, B3GLCT, IL13RA1, CTIF, CFAP161, VPS33A, ALK, MOK, LRRC20, LY6G5C, ANKRD11, SLCO2B1, YAP1, ATF6B, TSGA10, DIP2C, HSF2BP, TRIM65, MUCL1, EML1, KCNE4, ZNF500, ATP13A1, GPC5, PDE4A, PNPLA1, BBS2, CHAF1B, PTK2B, USP10, PLEKHB1, NLRC5, TRIM40, CACNA1I, PRKAA2, SCGN, LAIR1, CFAP47, PSMB7, FUCA1, MLLT1, TMEM221, TYMP, AQP3, CPA6, CERK, TIMELESS, SLC8A3, TNIP2, PPP1R9A, LAMA2, GPR37L1, TC2N, SCNN1D, LRRC37A3, AMMECR1, YJU2B, VPS37D, ABHD16A, UPF3A, TOP6BL, SORCS3, KCNK13, MXRA7, NUCKS1, PARD3B, ATP13A3, CHUK, ADGRA2, MACROD2, BSND, ERICH1, MROH9, TNFRSF8, ATP4B, CATSPERE, BANP, CEP63, PIEZO2, SLC26A6, EHMT1, SORBS2, PRR14L, MOSMO, FXYD5, CYP2F1, NAA60, ADAMTS10, DDX20, PAX7, NFIX, PREX1, DCDC2B, GREB1L, LPCAT1, COP1, OAZ1, TRIP10, CDK17, SEC16A, LYRM9, SLFN5

Column: 13148_2024_1730_MOESM2_ESM.xlsx-MetabolismProbes-Gene_Symbol
Genes (678): IP6K2, KIF15, WBP1L, CACNA1I, SETBP1, PTCHD1, GPR160, ITFG1, SH3RF3, HIPK1, SBSN, ADAMTSL2, HMCES, ZNF382, SHISA3, NAV1, PTDSS1, GPR179, PLPPR3, ARHGEF7, BRWD1, OVCH2, TBXA2R, PIP5K1C, GOLGA7, MTHFSD, FAM184A, CADPS2, CAMTA1, ZNF239, LHB, PSORS1C1, TEX11, KIF26A, RUVBL2, WNK2, CNPY3, CPLX1, PHACTR2, TMEM259, IL19, AQP1, GNA11, C17orf67, FAT1, KDM5A, CHD9, NLRC3, ATP11A, ARK2N, POU6F2, SLC7A6, POLE, SACS, CSMD1, PIP4K2C, MBTPS1, SLC7A5, OTUD7A, ALMS1, ACSF3, PARVG, CD40LG, EML1, TTC13, KRT40, FAM89A, SIRT2, RPS6KA2, SLC43A2, NCLN, TMEM255B, TOLLIP, PHOX2B, AJAP1, TENM2, TRPM5, PDIA5, LRP8, MTCH1, KCNN1, ACOX3, LPCAT1, XKR4, CALN1, GALNT9, RELN, DIS3L2, TNRC18, RTN3, FRMD4A, NDOR1, RIMS2, ZCCHC14, EVL, SMOC2, RAB6A, CPS1, TXNRD1, ENAH, ZNF787, DUSP22, LANCL2, JAZF1, TET3, CMTM8, ACKR2, GRIN3A, TMEM132D, A1CF, SCARB1, CDKL4, ADCY10, TBC1D14, RPH3A, F7, ZNF516, CASKIN1, CDK14, RINL, HSPBAP1, GPALPP1, ACSS1, PPP5C, TECPR2, SIL1, CACNA1A, VPS33A, STK10, ATP8A2, CELSR1, ZNF10, FOXA3, FAM174C, PRDM16, YBEY, DPP6, ZRANB1, PRPSAP2, SCGB1A1, SCML4, AXIN1, COL23A1, PPP4R4, MGRN1, ANKRD18B, LRAT, ADK, MAD1L1, KCNJ16, AFG1L, CPSF3, SUSD6, PGM5, APBB1IP, TBC1D1, ASB13, CACNA1H, DNMT3A, IQCE, CSNK1A1, TRIP4, DMTN, PDPK1, ACER1, DYRK3, C2orf42, RGPD2, CA5A, DSCAM, PRKN, PPP1R16A, PANX2, RGS14, ESCO2, IHO1, SRD5A1, PTPRM, DIP2C, POTEG, DUS2, SUFU, GDAP1, KCNJ6, SNTG2, P2RX7, ABR, LIMA1, NIBAN3, ADGRA1, SLCO2B1, CCDC107, CASZ1, WAS, SLCO5A1, BTRC, PKD1L2, CDH6, MORC4, SHANK3, LIN9, RMI2, CCDC200, OR1F1, SYT7, KLK2, TMEM185B, GIPR, CCDC178, ST3GAL5, COPZ1, PTPRD, ZNF761, DDX17, SKAP2, STARD7, GLP1R, WDPCP, GFOD1, ATL2, WDR44, PAFAH1B1, KIAA2013, CFAP77, FSTL3, MLST8, ANKRD24, MAN2B2, LRP5, ZKSCAN1, NLGN4X, CNNM2, EXOC6B, CPAMD8, C17orf100, ADCYAP1, SIMC1, MBD3, MTNAP1, TYW1B, GRTP1, PGPEP1, B4GALNT3, SETD4, PCBP3, TMEM223, PIK3C2A, RAB11B, IGFBPL1, EIF4E2, MANBAL, ARHGAP45, SLCO4A1, CHKA, JHY, DLGAP1, RBFOX3, SPPL3, ASCC1, SAE1, SNX4, C8orf34, PHC2, MIDEAS, DRC11, GPC6, TSNARE1, TLE2, LPAR2, ARID3A, MTG2, PLIN5, AIFM3, WNT3, MICU1, EBF3, PICK1, MED16, PAPOLA, XRN2, TOP1MT, CSMD2, NYAP1, LRFN2, TTYH3, NLRP2, RAB11FIP5, SLC25A17, C3, CTNNBL1, SPIRE1, CASP9, SHE, CDCA7L, SLC39A14, SLC29A4, NRM, PIEZO1, HTT, PLCH2, DNAJC17, PGBD5, TERF2, TCF20, SLC9A3, PGM2, TMEM179, KRT74, CRACR2A, SNX18, WNT7B, REXO1, SEC14L5, KDELR3, ELFN1, NACC1, PDIA2, DNMBP, RER1, GMPPB, CACNA1C, FRMD8, HMGB1, ALDH1L1, THOP1, TRRAP, MPP4, PINX1, MUC5B, TMEFF2, SLC25A21, ARHGAP23, CACNA2D2, CREB3L3, CAMK2B, ZC3H7B, SH3KBP1, FBXO42, FBRSL1, BRF1, RIC1, SRGAP2, PDE6B, CCDC187, ARHGAP39, NAV2, SEMA7A, KSR2, PI4KA, TMEM178B, RADIL, PRKAA1, CDC42SE2, VAV2, NXPH1, MAN1A1, CRMP1, OTUB1, PHF20, RBFOX1, RSRP1, NDUFA10, CHFR, RHBDF2, KIAA1217, MSL3, ISLR2, INTS14, PPME1, ZNF546, PYY, VAT1L, SLC41A3, CHD5, TXN, HEPACAM2, FAF1, TDRD10, SPATA31C2, GAK, SLC17A9, LDLRAD4, MINK1, CALCB, DAB1, PGS1, IFT54, CWH43, SPMIP6, FOXP1, GRAMD1B, IKZF3, ASPNAT, HNRNPA1L3, ADARB1, CUBN, PGAP6, AGBL1, RAB9A, ATPAF1, ASTN2, ABLIM2, UNC79, UBAC2, ARHGEF11, PIP4K2A, DOP1A, PTPRN2, CDC37, NPAS1, ZCCHC12, ELMO3, GNG7, PNMA5, GSTO1, EIF4G3, FGD4, KCNA2, TCEAL9, MED29, SIPA1L2, PRKG2, CBL, OPA3, PRELID2, PCSK6, ARHGEF12, ARHGAP35, SEMA6C, PLA2G2A, RBMS3, HSF2BP, DSCAML1, ATP6V0A4, RNF20, MCEE, OCRL, GMDS, UBE2J2, ADIPOR2, KYAT1, PRKCZ, MNAT1, SEC63, PLA2G4F, TUT4, WT1, SGMS1, KIF1A, GLIS1, ATP11B, PACSIN2, MGAT5B, SSU72, SCUBE3, SLC38A6, ANKS1B, GIMAP2, EHMT1, GOLGA6L10, COL24A1, KDM2A, CCNL2, KCNN3, CROCC2, ABCC5, PGAP3, PCGF6, PPCDC, PHACTR3, ZC3H18, NCOA7, CD300A, MYO5C, FAXC, IL1RAPL2, CAPN3, MECOM, NWD2, HS6ST3, IFT43, GPATCH1, TRIO, SKAP1, PDXK, ATCAY, RNF213, EXT1, ENTREP2, LLGL2, LRRC43, NTMT1, IQANK1, ANKRD36B, FIG4, ME3, DTNA, IQCM, AKAP10, CDKL3, MORN1, MRTO4, SACK1F, CYFIP1, GATB, ATF6, DYNC1H1, SPON2, METTL24, HMX1, GRAMD4, SPATS2, KLC1, UNC13A, NRP1, GCM2, TERT, GSE1, CRTC2, CACNA1E, ACAD8, FGD2, SIRPB2, ERG, STRBP, SIN3B, ACOT11, CDH1, DNAH17, SCRT1, THOC3, CPT1A, LCLAT1, TXNDC11, SLC12A7, SORCS2, LPIN1, SNX8, TTC28, GFOD2, RNGTT, EVI5L, LMF1, DAAM1, WDR88, PTPN9, VPS53, RASGEF1A, PLA2G4C, FAM194C, TWF2, FBXL19, NUP214, DLGAP2, PLEKHA6, RGS10, ALG14, CAPN1, CDT1, FLYWCH1, ZNF536, DGCR8, KIFC3, ADGRB1, ACTR1A, MYO7A, IZUMO2, MAST3, KCNC1, ACER3, PTEN, ATP13A1, SETD1A, MARCHF11, SCAI, CCDC78, MUC2, NAGPA, CRTC1, THADA, BSN, PAX5, ADAMTS2, SMYD3, B4GALT5, AFG3L2, CABP1, NTN1, SND1, GABRG3, INTS1, PACS1, MTUS2, GALNT13, CACNA1S, TRABD2B, PADI4, AMH, AANAT, ARMCX5-GPRASP2, NEURL1B, TMTC4, FMN1, THSD4, TADA2B, ZNF444, SLC39A11, MROH2A, ATP2B2, FGFR3, CHN2, KDM4B, IPO9, UBTD2, TBC1D16, SPC24, WASHC4, SV2C, IARS2, SEM1, SLC6A9, LPGAT1, TTLL10, CUX2, TMEM132B, PPP2R2A, PUS7, ZBTB44, DLG3, MGAT5, CDH4, NCKAP5, HDLBP, PREP, ZFP14, PLXDC2, KRT86, CXCL16, SPIN1, KLHL11, TENM1, CD300LG, PTPN3, LILRB1, KIT, NFIC, LINGO2, RASA2, MAST2, MFSD2A, CDK19, CACNA1B, PRKAR1B, NPHP4, C19orf81, MYL12A, HSPA1B, CEP85, DIDO1, TCF3, RASA3, CDC42BPB, CFAP43, HCN2, WNT6, TPTE2, SORCS3, ADAM12, ATRNL1, MAGI1, KIF26B, NT5M, CBARP, TAFA5, SARS1, TSPAN33, SEPTIN9, NUP58
